Gene lists read by software from the paper's tables and supplementary files (Rummagene). Names were converted to human gene symbols, whatever the organism studied; row order is not kept.

Genes (19): POLE UBE2S PDS5B DSCC1 HUS1 SRSF2 TIMELESS BRCA2 DCK GINS4 LBR CENPM CDCA3 MCM6 MYBL2 PSMC3IP SLBP RBBP7 NUDT21
Column: 41598_2022_21159_MOESM2_ESM.docx-10-AK2
Caption: Clinical characteristics of both patient cohorts are presented in Table **1**  Supplementary Information 2

Genes (19): PTTG1 MYC PHF5A TIPIN BRMS1L NUP107 ILF3 LIG1 SMC1A DUT POLE4 RFC1 SSRP1 GSPT1 MCM7 CDCA8 CHEK1 UBE2T DCLRE1B
Column: 41598_2022_21159_MOESM2_ESM.docx-10-ANP32E
Caption: Clinical characteristics of both patient cohorts are presented in Table **1**  Supplementary Information 2

Genes (19): UBR7 CDK1 TK1 NAA38 ING3 LMNB1 NUP153 MELK RACGAP1 POP7 STAG1 PLK1 E2F8 BUB1B H2AX DCTPP1 SMC3 RFC2 CHEK2
Column: 41598_2022_21159_MOESM2_ESM.docx-10-ASF1A
Caption: Clinical characteristics of both patient cohorts are presented in Table **1**  Supplementary Information 2

Genes (19): TMPO LUC7L3 IPO7 STMN1 PLK4 RFC3 NAP1L1 RAD1 NUP205 UNG CBX5 DDX39A CIT MKI67 SMC4 CDK4 EED H2AZ1 PPM1D
Column: 41598_2022_21159_MOESM2_ESM.docx-10-ASF1B
Caption: Clinical characteristics of both patient cohorts are presented in Table **1**  Supplementary Information 2

Genes (19): CBX5 IPO7 STMN1 LUC7L3 PLK4 UNG RAD1 RNASEH2A DDX39A CDK4 NAP1L1 MKI67 NUP205 EED PPM1D H2AZ1 TMPO SMC4 CIT
Column: 41598_2022_21159_MOESM2_ESM.docx-10-ASF1B_1
Caption: Clinical characteristics of both patient cohorts are presented in Table **1**  Supplementary Information 2

Genes (18): RAD21 SMC6 MLH1 DEK TOP2A USP1 SUV39H1 EIF2S1 CDKN1A CCNB2 CKS1B LYAR NASP ORC2 RNASEH2A HELLS JPT1 PPP1R8
Column: 41598_2022_21159_MOESM2_ESM.docx-10-ATAD2
Caption: Clinical characteristics of both patient cohorts are presented in Table **1**  Supplementary Information 2

Genes (19): ESPL1 HMGA1 SYNCRIP WDR90 SNRPB MAD2L1 MMS22L CKS2 PRDX4 RPA1 KIF18B TP53 RAD50 CCNE1 NBN CDKN1B ORC6 PNN DEPDC1
Column: 41598_2022_21159_MOESM2_ESM.docx-10-AURKA
Caption: Clinical characteristics of both patient cohorts are presented in Table **1**  Supplementary Information 2

Genes (19): HMGB2 TACC3 DIAPH3 NCAPD2 PA2G4 RAD51AP1 MCM2 EXOSC8 CDKN2A CCP110 WEE1 TRA2B PRIM2 CNOT9 RPA2 KIF22 SPAG5 MRE11 POLA2
Column: 41598_2022_21159_MOESM2_ESM.docx-10-AURKB
Caption: Clinical characteristics of both patient cohorts are presented in Table **1**  Supplementary Information 2

Genes (19): MCM3 TRIP13 POLD1 HMGB3 FASTKD4 RPA3 XPO1 EZH2 DLGAP5 NME1 PAICS RAD51C CDC20 KIF2C SPC24 MSH2 CSE1L PRKDC CDKN2C
Column: 41598_2022_21159_MOESM2_ESM.docx-10-BARD1
Caption: Clinical characteristics of both patient cohorts are presented in Table **1**  Supplementary Information 2

Genes (19): DNMT1 PRPS1 RAN NOLC1 CDC25A TCF19 POLD2 SPC25 KIF4A HMMR CDKN3 XRCC6 RRM2 MCM4 CTCF GINS1 TUBB MTHFD2 PAN2
Column: 41598_2022_21159_MOESM2_ESM.docx-10-BIRC5
Caption: Clinical characteristics of both patient cohorts are presented in Table **1**  Supplementary Information 2

Genes (19): PCNA TUBG1 TFRC ZW10 SRSF1 KPNA2 MCM5 NOP56 CTPS1 CENPE RANBP1 DONSON SHMT1 PSIP1 CDC25B MXD3 POLD3 GINS3 HNRNPD
Column: 41598_2022_21159_MOESM2_ESM.docx-10-BRCA1
Caption: Clinical characteristics of both patient cohorts are presented in Table **1**  Supplementary Information 2

Paper: PMC9537286
